Paper: PMC11384014
Gene lists read by software from the paper's tables and supplementary files (Rummagene). Names were converted to human gene symbols, whatever the organism studied; row order is not kept.

Column: NIHPP2024.08.30.610426v1-supplement-1.pdf-0-Antibody
Genes (18): ACSS2 AHR ALDH6A1 ARG1 CDH1 CPS1 CTNNB1 GLS2 GLUL HNF4A KRT7 NR3C1 PROX1 SERPINA1 SLBP TERT TJP1 TUBA1A

Column: NIHPP2024.08.30.610426v1-supplement-1.pdf-1-CEBPB
Genes (5): ALB AR GHR HNF1A TET1

Column: NIHPP2024.08.30.610426v1-supplement-1.pdf-2-Unnamed_0
Genes (13): ACSS2 ALB ALDH1A2 ALDH6A1 ARG1 ASL CPS1 FAH GLUL GSTA2 HIF1A OTC SREBF1
